Source: Rummagene, which extracts columns of genes from supplementary tables. Genes are given as human symbols even where the study used another organism, and not in the table's order.

Genes (13): B3GAT1 CCR7 CD14 CD27 CD274 CD28 CD33 CD38 CD4 CD8A FCGR1A FUT4 PTPRC
Column: 40364_2025_734_MOESM1_ESM.pdf-1-Protein

Paper: PMC11812150
